Gene lists read by software from the paper's tables and supplementary files (Rummagene). Names were converted to human gene symbols, whatever the organism studied; row order is not kept.

Genes (131): TP53, MYF6, LYL1, KLF5, TFE3, ZIC1, ARNT, CREB1, NFIA, SMAD4, ASCL2, E2F6, RFX1, SMAD3, SALL4, EBF1, NR1H3, MYB, SP2, MAFG, ZIC3, NR4A1, RUNX3, TBX3, ZFP42, CLOCK, SIX4, ZEB1, TP73, RUNX2, NFIC, MBD2, NFYB, TBX20, MSGN1, NRF1, VDR, PRDM5, NR4A2, ETS1, NFKB1, NFYA, RARG, ESR1, SP4, ELK4, REST, AHR, MYC, ETV4, MXI1, RFX2, MAFK, EGR1, GABPA, SMAD2, E2F5, KLF8, ELF2, ASCL1, STAT3, NFIB, RBPJ, ATF1, RXRB, SRF, TGIF1, ISL1, BMAL1, HIC1, GRHL2, HINFP, RFX3, NFKB2, KLF3, ELF1, OVOL2, RUNX1, EPAS1, KLF1, USF1, RORA, ERG, FEV, TCF4, MAX, SNAI1, RELB, E2F1, SP3, E2F3, PRDM9, ZFX, NEUROG2, NR1I2, INSM1, GLI1, TAF1, MYCN, MAFB, HIF1A, PAX5, FLI1, BACH2, SNAI2, ZIC2, CTCFL, ATOH1, E2F4, KLF4, OLIG2, HSF1, MAF, PTF1A, CTCF, ELK1, MECP2, ZFP57, RFX6, ESR2, E2F2, MTF1, MYOD1, SP1, MYOG, NR1H4, TCF12, USF2, MITF, NFE2, NR2C1
Column: BLOODA_ADV-2023-011411-mmc2.xlsx-Sheet1-Chapter_10_Quanlity_evaluation_Yy1-Smc3

Paper: PMC11222949
